Paper: PMC12043649
Gene lists read by software from the paper's tables and supplementary files (Rummagene). Names were converted to human gene symbols, whatever the organism studied; row order is not kept.

Column: DataSheet1.docx-1-Name
Genes (17): BRCA1, BRCA2, CCNB1, CCNE2, CDC25A, CDC25C, CDK1, CDK2, EXO1, GAPDH, PALB2, PARP1, PCNA, POLQ, RAD51, XRCC1, XRCC2
